Paper: PMC5485366
Source: Rummagene, which extracts columns of genes from supplementary tables. Genes are given as human symbols even where the study used another organism, and not in the table's order.

Column: 7150376.f1.docx-1-Gene
Caption: Supplementary Table 1: Real-time RT-PCR primer sequences. Supplementary Figure 1. The expression of HIF-α after OGD/R. The success of the in vitro model was confirmed by the expression of HIF-α. The level of HIF-α was increased at different time after reperfusion. Supplementary Figure 2. HDAC4 regulated the level of NOX4. A: The adenovirus overexpressed HDAC4 in normal condition. B: Overexpression of HDAC4 by adenovirus inhibited the increase of NOX4 induced by OGD/R. C: The specific inhibitor of HDAC4 named Tasquinimod further increased the expression of NOX4 especially at 0.2 μM. Supplementary Figure 3. NOX4 had no effect on the expression of HDAC4. A: The protein level of NOX4 was overexpressed by lentivirus in the normal cells. B: The expression of HDAC4 did not change after over-express of NOX4 under the normal condition. C, D: The inhibitors of NOX4, GKT 137831 and DPI, had no obvious impact on the expression of HDAC4 after OGD/R. Supplementary Figure 4. SCM-198 had no effect on MMP2. In our condition, the mRNA expression of MMP2 after 72h reperfusion had no significant change between control and tMCAO group. At the same time, SCM-198 had no effect on MMP2. Supplementary Figure 5. The expression of NOX2 in vivo. In our tMCAO model, the expression of NOX2 had no change
Genes (5): GAPDH, HDAC4, MMP9, NOX4, TJP1
